Paper: PMC6627244 (part 5 of 5)
Gene lists read by software from the paper's tables and supplementary files (Rummagene). Names were converted to human gene symbols, whatever the organism studied; row order is not kept.

Column: EMBJ-38-e101109-s009.xlsx-Hifh_conf_int_matrix-Unnamed_0; EMBJ-38-e101109-s009.xlsx-Comparison_summary-Unnamed_0; EMBJ-38-e101109-s009.xlsx-High_conf_int_list-Gene
Caption: in PCM1 WT vs. 152 high‐confidence interactors (281 PxIs) in the PCM1‐depleted cell lines (**Table EV7**)  Table EV7  Click here for additional data file
Genes (226): ACO2 ADRM1 ADSL AGO1 AGO2 ALG1 ALMS1 ANAPC5 ANKRD26 APC ARHGEF6 ARHGEF7 ARMC9 ATAD3B AURKA BAG5 BBS2 BBS4 BBS7 BCKDHB BICD1 BICD2 BLOC1S1 BLOC1S6 BRCA2 C19orf25 C19orf44 C2CD3 CC2D1A CCDC112 CCDC138 CCDC14 CCDC18 CCDC22 CCDC57 CCDC61 CCDC66 CCDC77 CCNB2 CCP110 CDC20 CDC42 CDK5RAP2 CDR2 CEP104 CEP120 CEP128 CEP135 CEP152 CEP162 CEP164 CEP192 CEP20 CEP290 CEP295 CEP350 CEP41 CEP43 CEP55 CEP63 CEP72 CEP85 CEP85L CEP89 CEP95 CEP97 CGN CKAP2 CMPK1 CNOT11 CNTLN CNTROB COMMD1 COMMD2 COMMD3 CPAP CSNK1D CSNK1E CSPP1 CTNNAL1 CYLD DAPK3 DLG5 DRC4 ENTR1 FAM184A FAM193A FLII FSCN1 GCC1 GIGYF1 GIT1 GIT2 GLDC GOPC GPATCH1 HAUS1 HAUS2 HAUS3 HAUS4 HAUS5 HAUS6 HAUS7 HAUS8 HERC2 HSD17B4 HSPB1 IDH3A IFT172 IFT20 IFT22 IFT46 IFT57 IFT74 IFT81 IPO8 IQCB1 ISOC1 KIAA0753 KIAA1328 KIAA1671 KIF7 KIZ KLHL13 KLHL9 KNSTRN LRRC49 LRRCC1 LRRFIP2 LUZP1 LZTS2 MAD2L2 MAGED1 MAK16 MAPK1 MED4 MIB1 MIB2 MIF MIPOL1 MIS18BP1 MPHOSPH9 MRPL12 MRPS10 NCKAP5L NDC80 NICN1 NIN NIPSNAP2 NME2 NME7 NOL4 NTMT1 NUF2 NUP37 NUP43 NXN OCIAD1 ODF2 ODF2L OFD1 PASK PATJ PCM1 PCNT PDZRN3 PIBF1 PLEKHG1 PLK1 POC1B POC5 PPP1CA PTPN14 RINT1 RPGRIP1L SACK1H SAMD4B SANBR SCLT1 SDHB SENP2 SIPA1L1 SIPA1L2 SIRT2 SLC30A9 SMG7 SPAG5 SPATA2 SPATA24 SPICE1 SQSTM1 SSX2IP STXBP4 SYNE2 SYNM TBC1D19 TBC1D31 TBK1 TCHP TELO2 TEX9 TMEM160 TNRC6A TNRC6B TOGARAM1 TOMM6 TPGS2 TRIM27 TRIM37 TRIP11 TTK TTLL1 TTLL5 TXLNA TXLNG TXNDC9 UBE2L3 UBR4 USP54 VPS16 VPS18 VPS37B WDCP WDR90 WRAP73 ZMPSTE24

Column: EMBJ-38-e101109-s009.xlsx-Hifh_conf_int_matrix-Unnamed_1; EMBJ-38-e101109-s009.xlsx-Comparison_summary-Unnamed_1; EMBJ-38-e101109-s009.xlsx-High_conf_int_list-HGNC
Caption: in PCM1 WT vs. 152 high‐confidence interactors (281 PxIs) in the PCM1‐depleted cell lines (**Table EV7**)  Table EV7  Click here for additional data file
Genes (227): ACO2 ADRM1 ADSL AGO1 AGO2 ALG1 ALMS1 ANAPC5 ANKRD26 APC ARHGEF6 ARHGEF7 ARMC9 ATAD3B AURKA BAG5 BBS2 BBS4 BBS7 BCKDHB BICD1 BICD2 BLOC1S1 BLOC1S6 BRCA2 C19orf25 C19orf44 C2CD3 CC2D1A CCDC112 CCDC138 CCDC14 CCDC18 CCDC22 CCDC57 CCDC61 CCDC66 CCDC77 CCNB2 CCP110 CDC20 CDC42 CDK5RAP2 CDR2 CEP104 CEP120 CEP128 CEP131 CEP135 CEP152 CEP162 CEP164 CEP192 CEP20 CEP290 CEP295 CEP350 CEP41 CEP43 CEP55 CEP63 CEP72 CEP85 CEP85L CEP89 CEP95 CEP97 CGN CKAP2 CMPK1 CNOT11 CNTLN CNTROB COMMD1 COMMD2 COMMD3 CPAP CSNK1D CSNK1E CSPP1 CTNNAL1 CYLD DAPK3 DLG5 DRC4 ENTR1 FAM184A FAM193A FLII FSCN1 GCC1 GIGYF1 GIT1 GIT2 GLDC GOPC GPATCH1 HAUS1 HAUS2 HAUS3 HAUS4 HAUS5 HAUS6 HAUS7 HAUS8 HERC2 HSD17B4 HSPB1 IDH3A IFT172 IFT20 IFT22 IFT46 IFT57 IFT74 IFT81 IPO8 IQCB1 ISOC1 KIAA0753 KIAA1328 KIAA1671 KIF7 KIZ KLHL13 KLHL9 KNSTRN LRRC49 LRRCC1 LRRFIP2 LUZP1 LZTS2 MAD2L2 MAGED1 MAK16 MAPK1 MED4 MIB1 MIB2 MIF MIPOL1 MIS18BP1 MPHOSPH9 MRPL12 MRPS10 NCKAP5L NDC80 NICN1 NIN NIPSNAP2 NME2 NME7 NOL4 NTMT1 NUF2 NUP37 NUP43 NXN OCIAD1 ODF2 ODF2L OFD1 PASK PATJ PCM1 PCNT PDZRN3 PIBF1 PLEKHG1 PLK1 POC1B POC5 PPP1CA PTPN14 RINT1 RPGRIP1L SACK1H SAMD4B SANBR SCLT1 SDHB SENP2 SIPA1L1 SIPA1L2 SIRT2 SLC30A9 SMG7 SPAG5 SPATA2 SPATA24 SPICE1 SQSTM1 SSX2IP STXBP4 SYNE2 SYNM TBC1D19 TBC1D31 TBK1 TCHP TELO2 TEX9 TMEM160 TNRC6A TNRC6B TOGARAM1 TOMM6 TPGS2 TRIM27 TRIM37 TRIP11 TTK TTLL1 TTLL5 TXLNA TXLNG TXNDC9 UBE2L3 UBR4 USP54 VPS16 VPS18 VPS37B WDCP WDR90 WRAP73 ZMPSTE24
